Gene lists read by software from the paper's tables and supplementary files (Rummagene). Names were converted to human gene symbols, whatever the organism studied; row order is not kept.

Genes (29): CADM3 CDH4 CEP15 CHL1 CIDEA EMX2 EPHA7 ERBB4 FEZF2 GALR1 HOXA9 HOXD1 HOXD10 MDGA2 NKX2-2 NRG1 NTRK3 PCDH8 PDZRN4 RGS22 THY1 TMEFF2 TUSC3 TWIST2 USP6 UTF1 ZIC4 ZNF471 ZNF582
Column: mmc1.docx-7-Tumor_suppressor_genes
Caption: Supplementary data

Paper: PMC10755115
